Paper: PMC7152801
Gene lists read by software from the paper's tables and supplementary files (Rummagene). Names were converted to human gene symbols, whatever the organism studied; row order is not kept.

Column: main.nxml--Gene
Caption: comprised SNPs that were identified (P <5 × 10–8) from the largest GWAS to date.**2**  Association Parameters of Instrumental SNPs Used in the IGF1 and IGFBP3 Genetic InstrumentsSESKIMIR34APEX14CLCN6ARHGEF19−AS1EIF4G3USP48LACTBL1E2F2PDIK1LKDF1OPRD1MYCLSLFNL1−AS1PTPRFJAK1LEPR / LEPROTWLSRPL5P6C1orf146PSRC1/CELSR2NPR1ADARRGS4RABGAP1LPAPPA2AL122019.1AXDND1SMG7LINC00862NUCKS1C1orf132AL023754.1PROX1HLXAL360013.2WNT3AAL160408.6AKT3RN7SL104PSMC6ASXL2GCKRLBHSLC8A1KCNG3snRNAEFEMP1SERTAD2AC007389.1PCBP1−AS1ALMS1BCL2L11PAX8AC073257.2CACNB4CYBRD1PDE11ABMPR2CTLA4DIRC3VIL1EPHA4CUL3PID1SP110HDLBPATG7PPARGCHCHD4UBE2E2THRB−AS1UBP1NKTRCCDC12COL7A1RNF123DOCK3IL17RDC3orf38ST3GAL6SENP7BBXKALRNAC092991.1MRASMRPS22ZBTB38XRN1EIF5A2LINC02068PIK3CAHRGHGFACUBE2KGABRA2AC021146.3SLC4A4TIGD2LINC02267ADH4TACR3AC096577.1PRDM5LINC01091LARP1BGYPA/HHIPARHGAP10DDX60LSORBS2PRLRRICTORPLCXD3GHRRNU6−381PARL15C5orf67PDE4DSREK1IP1F2RTBCATMEM161BMEF2C−AS1LINC01339PPIP5K2AC010240.1JADE2C5orf66SPOCK1CDC25CMIR5197SLIT3CPEB4TRIM41RREB1RNF144BAL589647.1E2F3CASC15SLC17A1BTN2A1POM121L2PGBD1ATP6V1G2−DDX39B/ATP6V1G2TNXBZFAND3CNPY3VEGFARUNX2GSTA6PPHIPGJB7PRDM13LIN28B−AS1BEND3OSTM1/OSTM1−AS1FOXO3CENPWPTPRKLAMA2L3MBTL3STXBP5ESR1OPRM1snoRNASLC22A2lincRNAC6orf118PDE10AZFAND2AMAD1L1GNA12ZNF316DGKBGHRHRAVL9/RP9PZMIZ2ELK1P1IGFBP3HMGN1P19TNS3ZNF713AUTS2TBL2COL1A2ZKSCAN5ZNF3FOXP2AC073901.1SND1ZC3HC1LINC00513EXOC4CREB3L2TMEM176B/TMEM176ASOX7/PINX1/PINX1MSR1NAT2BNIP3LKCNB2HNF4GZBTB10SNX31EIF3ETRPS1ST3GAL1ZFATPLECACER2CDKN2B−AS1AL391117.1DCAF12TRPM3AL390838.1GADD45GFAM120AOSC9orf3PTCH1TGFBR1INVSZNF462ASTN2MAPKAP1AKR1C4CAMK1DBEND7−PIP4K2APRKG1ANK3LRMDACYP26A1FFAR4PLCE1PAX2NOLC1TCF7L2GFRA1MOB2IGF2/INS−IGF−2NUP98STK33ARNTLAC087379.1HPS5AC103796.1ARL14EPAC024475.4F2MADDPTPRJFOLH1TRIM51FPOR5D13OR8U1GIFFADS1/FADS2AP5B1KDM2ACCND1USP35AP003084.1MRE11ANKK1ARHGEF12C11orf63ST3GAL4WNK1ETV6SLCO1B3LRRK2ARID2ACVRL1ERBB3R3HDM2AVPR1AHMGA2GALNT4/POC1B−GALNT4CRADDAC007424.1IGF1AC068643.1CUX2TBX3HNF1ASBNO1LINC00598DGKHLRCH1FNDC3AKLF12SNORA25LINC00676GAS6NYNRINSIX6SYNE2ZFP36L1GALNT16ELMSAN1EIF2B2AHSA1NRXN3SLC24A4UNC79SERPINA1DLK1KNL1UBR1MAP1ASPG11MIR4713HG/CYP19A1AC126323.2USP3ZNF609SMAD3PIAS1PMLAC013489.2CHD2LINC01197PGPEP1LSSTR5NUBP2AC025283.2/ZNF597CORO7−PAM16RBFOX1USP7ATF7IP2XYLT1SYT17IL4RSH2B1FAM57BZNF646SALL1CHD9CES5AHAS3ZNF19LINC01572CMIPAC009119.2GSE1WDR81NLRP1POLR2ATTC19RAI1AKAP10GSDMACOASYWNT3HLFVMP1DCAF7ERN1PRKCAABCA6SLC39A11UNKBAIAP2DCCAC105105.3MRPS5P4BCL2GALR1ZBTB7AUHRF1/ARRDC5INSRDNMT1AC005597.1ZNF536LSM14ACOX6B1SPINT2HNRNPUL1/TGFB1ZC3H4SULT2A1RASIP1ZNF845LILRB5SLC4A11JAG1CRNKL1AL133465.1LINC01726PIGU/NCOA6MAFBZHX3PTPN1RTEL1−TNFRSF6B/RTEL1BRWD1−AS1ZNRF3HORMAD2DRG1/EIF4ENIF1/SFI1RBFOX2JOSD1TEFATXN10SORCS2
Genes (316): ABCA6, ACER2, ACVRL1, ADAR, ADH4, AHSA1, AKAP10, AKR1C4, AKT3, ALMS1, ANK3, ANKK1, AOPEP, AP5B1, ARHGAP10, ARHGEF12, ARID2, ARL14EP, ARL15, ASTN2, ASXL2, ATF7IP2, ATG7, ATXN10, AUTS2, AVPR1A, AXDND1, BAIAP2, BBX, BCL2, BCL2L11, BEND3, BEND7, BMAL1, BMPR2, BNIP3L, BTN2A1, C1orf146, C3orf38, C6orf118, CACNB4, CAMK1D, CCDC12, CCND1, CDC25C, CENPW, CES5A, CHCHD4, CHD2, CHD9, CLCN6, CMIP, CNPY3, COASY, COL1A2, COL7A1, COX6B1, CPEB4, CRADD, CREB3L2, CRNKL1, CTLA4, CUL3, CUX2, CYBRD1, CYP26A1, DCAF12, DCAF7, DCC, DDX60L, DGKB, DGKH, DLK1, DNMT1, DOCK3, E2F2, E2F3, EFEMP1, EIF2B2, EIF3E, EIF4G3, EIF5A2, EPHA4, ERBB3, ERN1, ESR1, ETV6, EXOC4, F2, F2R, FAM120AOS, FFAR4, FNDC3A, FOLH1, FOXO3, FOXP2, GABRA2, GADD45G, GALNT16, GALR1, GAS6, GCKR, GFRA1, GHR, GHRHR, GJB7, GNA12, GSDMA, GSE1, HAS3, HDLBP, HGFAC, HLF, HLX, HMGA2, HNF1A, HNF4G, HORMAD2, HPS5, HRG, IGF1, IGFBP3, IL17RD, IL4R, INSR, INVS, JADE2, JAG1, JAK1, JHY, JOSD1, KALRN, KCNB2, KCNG3, KDF1, KDM2A, KLF12, KNL1, L3MBTL3, LACTBL1, LAMA2, LARP1B, LBH, LILRB5, LRCH1, LRMDA, LRRK2, LSM14A, MAD1L1, MADD, MAFB, MAP1A, MAPKAP1, MIDEAS, MOB2, MRAS, MRE11, MRPS22, MSR1, MYCL, NAT2, NKTR, NLRP1, NOLC1, NPR1, NRXN3, NUBP2, NUCKS1, NUP98, NYNRIN, OPRD1, OPRM1, OR5D13, OR8U1, PAPPA2, PAX2, PAX8, PDE10A, PDE11A, PDE4D, PDIK1L, PEX14, PGBD1, PGPEP1L, PHIP, PIAS1, PID1, PIK3CA, PIP4K2A, PLCE1, PLCXD3, PLEC, PML, POLR2A, POM121L2, PPARG, PPIP5K2, PRDM13, PRDM5, PRKCA, PRKG1, PRLR, PROX1, PTCH1, PTPN1, PTPRF, PTPRJ, PTPRK, R3HDM2, RABGAP1L, RAI1, RASIP1, RBFOX1, RBFOX2, RGS4, RICTOR, RNF123, RNF144B, RREB1, RUNX2, SALL1, SBNO1, SENP7, SERPINA1, SERTAD2, SH2B1, SIX6, SKI, SLC17A1, SLC22A2, SLC24A4, SLC39A11, SLC4A11, SLC4A4, SLC8A1, SLCO1B3, SLIT3, SMAD3, SMC6, SMG7, SND1, SNX31, SORBS2, SORCS2, SP110, SPG11, SPINT2, SPOCK1, SREK1IP1, SSTR5, ST3GAL1, ST3GAL4, ST3GAL6, STK33, STXBP5, SULT2A1, SYNE2, SYT17, TACR3, TBCA, TBL2, TBX3, TCF7L2, TEF, TGFBR1, TIGD2, TLCD3B, TMEM161B, TNS3, TNXB, TRIM41, TRPM3, TRPS1, TTC19, UBE2E2, UBE2K, UBP1, UBR1, UNC79, UNK, USP3, USP35, USP48, USP7, VEGFA, VIL1, VMP1, WDR81, WLS, WNK1, WNT3, WNT3A, XRN1, XYLT1, ZBTB10, ZBTB38, ZBTB7A, ZC3H4, ZC3HC1, ZFAND2A, ZFAND3, ZFAT, ZFP36L1, ZHX3, ZKSCAN5, ZMIZ2, ZNF19, ZNF3, ZNF316, ZNF462, ZNF536, ZNF609, ZNF646, ZNF713, ZNF845, ZNRF3
